Paper: PMC3206070
Gene lists read by software from the paper's tables and supplementary files (Rummagene). Names were converted to human gene symbols, whatever the organism studied; row order is not kept.

Column: pone.0027136.s002.xlsx-A_Colorectal_Cancer-Unnamed_0
Caption: (62.1%), TP53 (56.8%), PIK3CA (24.2%), FBXW7 (8.4%), TCF7L2 (7.4%), EPHA3 (5.3%), and EVC2 (5.3%) (**Table S1A**)  Gene-to-pathway mapping and alteration frequencies for all colorectal cancer (A), pancreatic cancer (B), primary glioblastoma (D), and the combined data for all three tumor types (D). (XLSX)  Click here for additional data file
Genes (28): EXOC4 FBXW7 UBR5 GNAS LGR6 NAV3 CNTN4 PIK3CA MAP2K7 KRAS EVC2 PRKD1 TGM3 EPHA7 TP53 ADAMTSL3 ADAMTS18 RET EPHA4 EPHA3 BRAF OR51E1 MMP2 TCF7L2 GUCY1A2 RUNX1T1 APC ABCA1

Column: pone.0027136.s002.xlsx-B_Pancreatic_Cancer-Unnamed_0
Genes (20): CDKN2A BICRA TP53 PCDH15 CTNNA2 KRAS MYH2 TPO PCDH18 ADGRD1 PPP1R3A CDH10 TNR ABLIM2 ST6GAL2 KMT2C SMARCA4 SMAD4 PXDN TGFBR2

Column: pone.0027136.s002.xlsx-C_Primary_Glioblastoma-Unnamed_0
Genes (16): ARNT2 NGEF FRMPD4 PTEN NF1 TP53 RB1 PIK3CA PIK3R1 MYO1B DSG4 SCN9A TSPEAR IRX6 EGFR IDH1

Column: pone.0027136.s002.xlsx-D_All_Tumors-Unnamed_0
Genes (60): TGFBR2 TCF7L2 UBR5 KMT2C GUCY1A2 EXOC4 IRX6 MYO1B TNR ADGRD1 LGR6 APC RET FBXW7 MAP2K7 EPHA4 PIK3R1 PCDH15 IDH1 BRAF EGFR SMAD4 MMP2 CDH10 CTNNA2 PTEN ABCA1 PXDN DSG4 EPHA7 ABLIM2 ST6GAL2 MYH2 PRKD1 PCDH18 CNTN4 NF1 BICRA TSPEAR ADAMTSL3 EPHA3 OR51E1 ARNT2 SCN9A TP53 RB1 FRMPD4 RUNX1T1 TPO NGEF TGM3 CDKN2A GNAS PPP1R3A NAV3 ADAMTS18 EVC2 KRAS SMARCA4 PIK3CA
